Paper: PMC6464245
Gene lists read by software from the paper's tables and supplementary files (Rummagene). Names were converted to human gene symbols, whatever the organism studied; row order is not kept.

Column: ppat.1007698.s014.xlsx-Proteomics_Human-Protein
Caption: to labeling of pre-secreted IncB-APEX2. A complete list of proteomic data is contained in **S1 Table**  Complete proteomic data.(XLSX)  Click here for additional data file
Genes (651): A2ML1, AAAS, AARS1, ABHD3, ACAA1, ACAP1, ACBD3, ACSL3, ACTN4, ACTR2, ACTR3, ADAM9, ADPGK, AGFG1, AGTRAP, AHCY, ALDH3A2, ALDOA, ALDOC, ALG1, ALG13, ALG5, ANLN, ANXA1, ANXA2, ANXA5, ANXA7, AP1AR, AP1B1, AP1G1, AP1M1, AP2A1, AP2A2, AP2M1, AP3D1, APC, APMAP, APOB, APOBEC3H, ARF1, ARF3, ARFGAP1, ARG1, ARL6IP5, ARPC1B, ARPC2, ARPC4, ARPC5, ARRB2, ASPH, ATL3, ATP13A1, ATP1A1, ATP2A2, ATP5ME, ATP5PD, ATP6AP2, ATP6V0A1, ATP6V0D1, ATP6V1G1, ATXN10, ATXN2, AUP1, AZGP1, B2M, BAG2, BAG3, BASP1, BCAP31, BIRC6, BSDC1, BST2, BTF3, C6orf58, CADM1, CALD1, CALR, CALU, CAND1, CAND2, CAP1, CAPNS1, CAPZA1, CAPZB, CASC3, CAV1, CCDC47, CCDC6, CCT2, CCT3, CCT4, CCT5, CCT6A, CCT7, CD44, CD59, CD63, CD81, CDC42, CDC42EP4, CDV3, CENPU, CEP164, CEP85, CERS2, CERT1, CHCHD4, CISD2, CKAP4, CLCC1, CLGN, CLINT1, CLSTN3, CNBP, CNN2, CNPY2, COA4, COBL, COPA, COPG1, COPS4, COPS5, COPS7A, COTL1, COX17, CPVL, CRELD2, CROCC, CSN2, CSN3, CSNK2B, CSPP1, CTSA, CUTA, CYB5A, CYB5B, CYBA, CYCS, CYP51A1, DAB2, DAD1, DAG1, DAXX, DBNL, DCAF1, DCAF6, DCAF7, DCD, DCTN1, DCTN2, DCTN3, DCTN4, DCTN5, DCTN6, DDA1, DDHD2, DDOST, DDX20, DDX3X, DDX49, DEK, DFFA, DHCR24, DHCR7, DHX9, DIDO1, DLD, DNAH6, DNAJA1, DNAJB11, DNAJC10, DNAJC3, DOCK9, DPP9, DSC1, DSC3, DSG1, DSG2, DSP, DYNC1I2, EBP, ECE1, EEA1, EEF1A1, EEF1B2, EEF1D, EEF1G, EEF2, EFHD2, EFNB1, EGFR, EIF2S1, EIF2S3, EIF3J, EIF5B, ELOVL1, ELP2, EMC1, EMC10, EMC2, EMD, EME2, ENO1, EPHA2, EPHX1, EPS8, ERAP1, ERG28, ERLIN1, ERLIN2, ERMP1, ERO1A, ERP29, ERP44, EWSR1, EXOC1, EZR, FAM91A1, FHL2, FIS1, FKBP10, FKBP3, FKBP4, FLII, FLNA, FLNC, FNBP1, FNBP4, FNTA, FOLR1, FSCN1, FUBP1, FUS, G3BP1, G3BP2, GANAB, GAPDH, GDA, GDI2, GFAP, GINS3, GINS4, GNAI3, GNAS, GNB1, GNB2, GNG12, GOLT1B, GPD2, GTF2I, HACD3, HBB, HCFC1, HDGF, HGS, HM13, HMGB1, HMGB2, HMOX1, HMOX2, HNRNPD, HNRNPK, HOOK3, HSP90AA1, HSP90AB1, HSPA1A, HSPA5, HSPA8, HSPB1, HSPH1, HYOU1, IDE, IGF2R, IKBKG, ILF2, ILK, INF2, IPO4, IPO5, IRS2, ITCH, ITGA2, ITGA6, ITGB4, ITPR3, ITPRID2, JCHAIN, JPH1, JUP, KDSR, KHSRP, KIF14, KIF5B, KLC1, KLK7, KRT18, KRT7, KRT8, KRT84, KRT85, KTN1, L1CAM, LAMA3, LAMP1, LASP1, LBR, LDHA, LDHB, LDLR, LEMD3, LIMA1, LMAN1, LMAN2, LMBR1, LMNA, LMO7, LPA, LPCAT1, LPCAT3, LRPAP1, LSG1, LSM5, LTV1, LUZP1, LZTS2, MAGT1, MANF, MAP1B, MAP1S, MAP4, MAP7, MAVS, MBOAT7, MCM6, MEA1, MGST3, MIF, MISP, MLEC, MLKL, MLST8, MSH2, MSH3, MSH6, MT-ATP8, MT-CYB, MTCH1, MTCL2, MTDH, MTPN, MTX1, MTX2, MYDGF, MYH9, MYL6, MYOF, N4BP3, NACA, NAF1, NASP, NCEH1, NCSTN, NENF, NFXL1, NIBAN1, NMD3, NOL3, NOP9, NPM1, NSDHL, NUCB1, NUCB2, NUDT5, NUFIP2, NUMA1, NUP50, NYAP2, OBSL1, OLA1, P3H1, P3H2, P4HA1, P4HB, PAICS, PAIP1, PALLD, PALM2AKAP2, PALMD, PARP12, PAWR, PCBP2, PCCA, PCF11, PCM1, PDCD5, PDE12, PDIA3, PDIA4, PDIA6, PDS5A, PEBP1, PEF1, PEX14, PFDN4, PFN1, PGK1, PIGT, PIGU, PIK3R2, PJA2, PKM, PKP3, PLIN3, PLK1, PLP2, PLS1, PMF1, PMPCB, PODXL, PON2, POR, PPIA, PPIB, PPM1G, PPP1CB, PPP1R12A, PPP1R13L, PPP1R2, PPP4C, PPP4R1, PPP4R2, PPP6R3, PRAF2, PRAMEF20, PRDX1, PRDX2, PRDX4, PRDX6, PRKCD, PSMA1, PSMA3, PSMA7, PSMB7, PSMD2, PSMD4, PSME1, PSME2, PTCD3, PTGES, PTGES3, PTH2, PTK2, PTK7, PTPRF, PTPRU, PUM1, PYM1, RAB10, RAB11A, RAB11B, RAB12, RAB13, RAB14, RAB1A, RAB1B, RAB27B, RAB2A, RAB35, RAB3D, RAB6A, RAB8A, RAB8B, RABL3, RAC1, RAD50, RAN, RAP1B, RAP2B, RBM27, RBM3, RCN1, RCN2, RDH11, RDH13, REEP5, REEP6, RER1, RFT1, RHOC, RHOG, RIF1, RIOK3, RLIM, RPLP0, RPN1, RPN2, RRBP1, RRP1, RRP15, RTN4, S100A6, S100A9, S100P, SACM1L, SAE1, SCAMP3, SCAP, SCO2, SDF2, SDF4, SEC11A, SEC61A1, SEC62, SEC63, SELENOF, SELENOS, SEPTIN7, SERPINA3, SERPINB2, SERPINB5, SERPINH1, SF3B2, SH3TC1, SIPA1L3, SKA3, SKP1, SLC16A3, SLC7A5, SLIRP, SMC2, SNX1, SNX2, SNX32, SNX4, SNX5, SNX6, SOAT1, SPAG1, SPAG7, SPAG9, SPCS1, SPCS3, SPECC1, SPINT2, SPTLC2, SRA1, SRP14, SRPRB, SRSF6, STAM, STIM1, STIM2, STIP1, STT3A, STT3B, STX12, STX18, STX4, STX5, STX7, SUMF2, SUPT5H, SVIL, SYAP1, SYNGR2, SYPL1, TACC1, TACC2, TACC3, TAF15, TAOK2, TARS1, TBCA, TBL2, TCP1, TECR, TEX264, TFG, TFRC, TGM1, TIMM8B, TKT, TMED1, TMED10, TMED4, TMED7, TMED9, TMEM33, TMEM43, TMF1, TMOD3, TMX1, TMX2, TNIP1, TOMM6, TP53, TPD52, TPD52L2, TPM2, TPM3, TPM4, TPT1, TRAF7, TRIP10, TTC1, TUFT1, TWF1, TXLNA, TXNDC12, TYRP1, TYW1B, UBAP2, UBE2H, UBE2N, UBE2O, UBR1, UBR2, UBXN1, UBXN6, UCK2, UFL1, UGGT1, VAMP3, VAMP8, VAPA, VAPB, VARS1, VASP, VBP1, VKORC1L1, VMP1, VPS29, VPS35, VRK2, VSIG8, WASF2, WDR44, WDR48, WDR6, WDR77, WFS1, XPO4, XPO7, YAP1, YLPM1, YWHAE, ZFPL1, ZFR, ZMPSTE24, ZYX, ZZEF1
